Gene lists read by software from the paper's tables and supplementary files (Rummagene). Names were converted to human gene symbols, whatever the organism studied; row order is not kept.

Genes (22): F2, SEMA4D, ACKR2, ATP5PF, DIO2, F9, CLIC1, PRB3, PLEKHM1, GPANK1, F12, F5, F11, MAB21L3, TWF1, F10, BAG6, C6orf47, F7, F3, C2, F8
Column: fimmu-15-1447995.nxml-Table_1-Family_code

Paper: PMC11744039
